Paper: PMC11956211 (part 1 of 2)
Gene lists read by software from the paper's tables and supplementary files (Rummagene). Names were converted to human gene symbols, whatever the organism studied; row order is not kept.

Column: 13062_2025_Article_629.nxml--Gene
Genes (5): CASP8, TLR3, GAPDH, IL18, CASP1

Column: 13062_2025_629_MOESM1_ESM.xlsx-Supplement_Table_S1-Tag
Genes (2229): ODC1, CCZ1B, BRWD1, VPS35L, ZNF423, AMACR, AOC2, HSD11B1, FCER1A, NBL1, RNASEL, ELL, IL21R, MFNG, HCFC1R1, PIM1, SLC22A3, ARPC1A, ATP1A1, C11orf24, PLCG2, TMEM158, ZNF580, SORBS1, FADD, SLC19A2, PTGES, MCHR1, PSD4, ENG, SPMAP2, LGALS2, ZNF671, CCDC88A, ST3GAL6, CHN1, PTHLH, GDF3, CLDN6, TRAF3IP3, HPSE, MAP1LC3B, ANOS1, MAD2L1, SYCP2, CTSG, GM2A, CYP11A1, CD86, MCRS1, PSMB10, PARD3, IGH, C1orf21, ATP6V1A, ZBTB6, ZNF574, CERK, RESF1, NET1, ACP2, ABCC4, CCNT1, NRGN, TMEM127, FCGR2A, EFHD1, SERPINA6, PEX5, UBL4A, PLPPR4, BAG3, CASKIN2, UGGT1, DNPH1, IFIH1, TLR7, ZBED2, BTN3A3, SSX2IP, APOD, TOX3, IL33, MID1IP1, SLIT3, ANG, LIFR, PLAAT4, PHF3, TMEM230, XCL1, DCP2, B3GALNT1, NMT1, IER3, AGPAT3, CCN1, CBR1, TSC22D1, GMIP, PPIF, COLGALT1, ATF3, SOX17, C1QA, FZD10, P2RX4, USP19, PDCD1LG2, MUC6, PGRMC2, EVI2A, MIA, ATXN2, ECHDC3, AKR1C1, NECAP2, GPSM3, KLF2, RGCC, CCL14, TNFRSF25, KIF20A, L1TD1, GDF11, TEAD3, ICAM3, TUBA1A, SNX10, AASS, GDF15, PAQR5, CDC42EP3, BEX3, LYVE1, TNFRSF11A, EFEMP2, GSAP, SRSF4, CRYBA4, ECSIT, MEST, S100A2, CRIP1, RGS13, NAGPA, APOBEC3F, FSTL3, VAMP8, TMEM100, IFI30, AXL, ANK1, NEUROD6, ABLIM1, GPM6B, PELI1, TTC9, RRAS, NDUFA1, POMT1, PPP2R2A, PLEK, TRIB2, ALAD, DNAJB4, TLR5, INTS9, DDI2, CORO7, TNFSF12, CCNB1IP1, HERC6, ARAP2, BRD4, DNAJB1, NUP153, SPHK1, SENP3, HMGB2, SPRY1, SIT1, ARC, FLI1, COL5A2, GUCY1B1, UBA2, QPCT, ITGA4, NAGK, STK10, NIF3L1, P2RY2, VAMP5, BTG1, SLC34A1, C3AR1, TIMP1, CCR5, EPS8, GAP43, LPAR6, GPX1, CYP2R1, MMP3, GOSR2, PSPH, PER3, HIBCH, MCF2L, ERAP2, ATP2A3, SEZ6L2, RCBTB1, TJP2, HSPD1, THSD7A, LAT, USP47, GGT5, UBAC1, GAA, CD300C, FAM163A, FAT1, COL4A5, MEX3C, DBP, STK3, CMKLR1, BCL11A, SIAH2, ATP5MF, SEC23IP, FOXC1, NUP210, NES, MYO10, FGR, GHR, ADH1A, DKC1, DOK5, TFPI, CBLB, SLC36A1, VKORC1, GATM, AMPH, DLGAP5, RRP9, RRP1, NCKAP1L, NFIC, RASIP1, SIGLEC5, KCNAB3, IL10RA, CYP3A7, RUFY2, SF3B2, AOX1, NLGN4X, DHRS1, CASP8, CALCOCO2, WASHC3, NAGA, NQO2, TPO, FEM1C, ADH1C, FCGR1A, SLC25A28, THBS3, CRY2, LEPROTL1, NPR1, DAPP1, ORAI2, PSMB9, EDNRB, TRA2B, PYCARD, NT5DC2, MAP3K13, CBX6, MME, RIMBP2, HLA-DPA1, NXT1, USP36, DNAJC15, EIF4A3, CKLF, KLF11, LINS1, ODR4, TMEM255A, LSP1, TSPAN1, SLC25A36, UBAP1, HLA-DPB1, ZC3H12A, SEL1L, TRANK1, EML4, TIMP4, VAV1, LAIR1, PES1, WASF1, MRPS34, GNPTAB, TMOD1, FOXD1, HYPK, MSRB1, GPX3, FKBP5, PIK3CD, H1-10, SHISAL1, MCM10, CYRIB, ZBTB3, PCTP, TPPP3, ZFYVE26, SENP7, DOK2, SAMD9, CYP26B1, MZB1, LTB, TRPV2, DDR2, DNTTIP2, PLXNB2, ADGRF5, MATN3, HK3, SPINT2, TMEM135, PKIA, MAN1A1, TOM1L1, TPST2, PPRC1, TEX2, PAX5, IGF1R, CD28, SLC38A2, CSTF1, PREPL, RAD17, IRS1, ARSB, PLXNA1, EIF1, SYK, VCAM1, PHKA1, TRAPPC11, CDKN2D, CCL3, OTC, SLC6A3, KCNJ6, IRAG2, PTPRH, CCN3, FCN1, MNAT1, DFFB, PRRG1, CASQ2, MILR1, CNPY3, SLC9A5, SLC25A1, CRLF3, CCR6, METAP2, PCDHB6, PTEN, GZMB, ANGPTL2, CAPG, ZNF24, ACOT7, KRT6A, PRKCZ, ITGB7, FCER1G, SLC38A1, GPM6A, RAB21, PMEPA1, PIGZ, SLC13A4, TBC1D31, TNFRSF21, ADAM12, MAP3K6, MACROD1, GNG7, SSR4, CEBPB, ZNF331, PUDP, GTF2IRD1, MAGI2, BHLHE40, ARHGEF9, HLA-DOA, CYP27A1, TCIRG1, RHOH, INHBB, PCIF1, MKNK2, P2RY13, EGFL6, CILP, GNA15, BCL6, CASC3, GTPBP4, CDO1, CYFIP2, WNT5A, PLD1, EVC, IRS2, CDC20, ZBTB10, FGF2, MSX1, NPBWR2, VAC14, ABL1, DNAJC12, PROCR, ADM, TSSC4, SCAF4, H2AJ, RC3H1, AREG, P4HA2, DENND2D, DOCK4, SERPING1, ARHGDIB, ARHGAP29, LARP6, STON1, SAXO6, OGN, ZSCAN26, COQ10B, BCL11B, AHR, PRKCB, ABCA5, HLA-DQA1, PPCDC, PRF1, SOCS2, LGALSL, TNFSF11, TGIF1, PTBP2, SLC67A1, OLFM4, TSPAN2, CX3CL1, PTPN6, DCXR, NOC4L, LILRB4, ABHD6, ADA2, ADH5, GPR183, PALLD, ZNF544, AOC3, CPA3, DOP1B, ZNF211, PCDH1, MT1E, SIX3, KYNU, PIK3R1, CD3D, EHHADH, NDUFB7, CPT1B, WDCP, WNT5B, MIA2, OMD, LILRB3, DNASE1L1, H2AC15, SERTAD2, FMO2, ABTB2, MSANTD3, NINJ2, FAM110D, RRAD, TFAP2A, ISLR, LGMN, SAV1, TAPBP, IMPDH2, COL1A2, SPOCK1, MARCKS, GRB10, AQP7, EVL, SEMA4A, MMP9, GMFG, FAP, ROR2, FOSB, KLF6, DDX60, GPRC5A, PIM2, MRPL48, ARMC9, TXNDC5, KIR2DS5, QTRT1, ARMCX1, SYNC, NAT1, CPQ, WASF3, SSR3, FPR3, PTAFR, NUCB2, KLF5, ULK1, RRP12, CYBB, S100A9, EPHB2, TOE1, CDC42EP4, KCNK3, LIME1, GGH, CD3G, ARL4A, ROGDI, PIGA, CRABP2, PARP12, CDCP1, AGA, IQGAP2, BUB1B, TNFSF15, MRS2, ZNF670, ORC2, PPL, VASH1, GADD45A, LAP3, MICAL2, DTL, SMARCA5, FNDC4, COL1A1, ANKRD28, ATN1, FBLN2, MMP1, MTMR2, SEMA3A, ADAMTS6, TPD52, ALDH5A1, SLC35F5, RNF25, MT1F, PBK, BTN3A2, IL6ST, CD4, SHOX2, MFGE8, HLA-DQB2, TLN2, CTH, TNFAIP3, PPARGC1A, CCND1, BST2, SFRP5, LAMA5, HPS3, MREG, ARPC5, BCAM, PDE9A, CNN1, CDKN2A, SLC46A3, PLS1, CD68, DPP3, CTSB, ITPKC, EAF2, AKR1B10, THY1, DEF6, PPIC, IDH2, NDRG2, PDIA6, PSG7, TAF5, FBXW12, TMEM38B, XAF1, EPHA1, MAP1B, SWAP70, KRT9, C3, BMAL2, CXCL13, SLC38A12, STAG3, CYBA, PTN, IFI44, SLC39A14, ALPL, OAS3, PXDC1, VCPKMT, PSME2, ABHD5, COL8A1, SETD4, SCNM1, WDR43, SLC37A4, BMP1, MDK, MS4A6A, PTGS2, PCK1, CDC42EP2, TWF2, RTP4, JUND, ABL2, DPP4, SH2D3C, UNC119B, KDELR3, MYO1B, PMAIP1, CCL20, TFEC, SRPX, PRKAA1, GABRA2, ZNF74, CXCL11, PLXDC1, NMI, NCF4, RARG, NDST1, AOC1, S100A10, FHL5, CLSTN2, FST, SLC16A3, LONRF1, SOX9, SH2D1A, AKR1C2, LPAR2, GUCA1A, ELANE, C14orf132, CNP, CTSS, GABARAPL1, E2F6, EIF2AK3, MAD1L1, CBLL1, RGS2, EMX2, AGFG1, SMPDL3A, M6PR, ABCC3, ITGAL, NPAS2, ING1, TSPAN4, NXF1, TRIM21, FASTKD1, BZW1, MAPK13, NALF1, GPR17, INPP5D, UROS, ADGRG2, ADAMDEC1, KLRB1, SNRPA1, CD84, KCTD9, HACD3, CCL5, GBA3, TBX2, MYBL1, KLRF1, DPEP2, RHOB, PPP1R15A, ENPEP, CRYAB, DGKZ, C2orf68, NDRG1, PRRC2C, CDK17, SPEN, LAPTM5, OAS2, MAP3K8, GZMH, SRSF11, SULT1C2, IDI1, LMOD1, RASSF4, PNN, APOC4, PRDX4, CD53, FBN1, ASNS, MR1, ZKSCAN4, SNAPC1, ZNF862, TRIM27, CD72, STAP1, LDLR, IER5, LCP1, NKX3-2, USP9X, ARPC1B, BRCA1, SELL, EXOC7, SLC12A8, CCL16, SPI1, TOB1, DYRK3, DPM3, SAC3D1, CREBL2, SYNGR1, FRY, NDP, JCHAIN, GOLGA6L9, NNMT, DCPS, LHFPL2, INTS8, TAF7, KIF1C, LST1, ASNSD1, NUP43, YAP1, TOR4A, FCGR3A, ST14, HOXB6, AKR1A1, OSBPL3, NLGN4Y, PHOX2A, DHCR24, PNMA8A, LYZL6, ARHGAP22, P2RY6, YBX3, NR1H3, INSR, SYT17, ADAM28, GPR161, BAX, SCG2, TENM4, NFKBIA, CRY1, MSR1, ARHGEF18, HMGXB4, ZBTB43, TBC1D8, IKZF1, TRAM1, CD14, ZBTB16, ODF2, PELO, NOX4, APEH, CEMIP, PER2, KIF18B, EPYC, RB1CC1, ALDH2, CRIPT, ZC3HAV1, ZNF813, TNFSF8, PLGRKT, ARHGAP25, ADGRE2, COG7, FASTKD3, HERC1, ZNF668, RHOBTB2, PTPRT, ATP5IF1, C1RL, GSTZ1, BCL2L11, ALPG, URGCP, HNMT, TYMS, PDLIM2, PF4V1, AGTR1, GLRX, TMOD3, CDH19, KANK3, NEDD9, OR7E24, NREP, UCP2, TIMP2, SCN3A, MAT2A, COL5A1, CCL18, TIPARP, COPZ2, KIAA0513, WEE1, PCOLCE2, ITPKB, MKI67, RAN, MAFF, EIF4E2, RASGRP1, SLC1A1, HHAT, ARPC2, DBR1, SCML2, A4GALT, PDE5A, EGR1, ZFAND5, LIPF, BTN2A2, PRKCD, LILRA6, LY9, CD247, TOP6BL, APOL2, EXOC2, LTBP4, SACS, ATP6AP2, ATM, ALDH18A1, NID1, PLN, PNRC1, UGGT2, IGLL5, C1QTNF3, MAST4, GRB2, GRIK5, VPREB1, GADD45G, PRDM1, SHCBP1L, IL2RG, HLA-DQB1, TREM2, TRIL, ZNF112, HERC4, NDUFB5, KCNV1, STOM, GNRH1, HIRA, C7, PGPEP1, NCOR2, POU2AF1, JMJD4, KIF4A, SLC2A14, DDX3Y, BMP2, STAB1, PLEKHO1, APOBEC3B, SMC4, PDK4, CLN8, LIPA, MINPP1, ARHGEF6, ACBD3, NPR3, RPA3, GOLM1, KCNN1, SLC2A6, GAL3ST4, SPEG, CEP72, SEL1L3, NUSAP1, GCH1, PFKFB3, IL32, OVOL1, FHOD1, NAP1L1, BTK, KRR1, COXFA4L2, GRAMD2B, OAS1, DOCK2, IL7R, CLEC7A, NOL4, ASPM, IQSEC1, PCYT1B, FABP4, ADAMTS1, SIL1, ME2, TUBA4B, BCCIP, ZFP36, SEMA3C, GATA6, FANCG, CCNA2, TNFRSF17, LMCD1, TTLL1, ABHD3, C1orf54, VAV3, RARRES1, USP49, MLF1, SLC31A1, WSB2, PIGK, SP1, THAP1, ARVCF, TNFRSF10D, FMNL1, KLF13, LAMA2, PLA2G2E, CXCL8, TMEM51, SLPI, CTSC, SDC1, UBA7, IFFO1, GPRASP1, IER2, DCPH1, RAP2B, SIGLEC1, VCPIP1, WNT11, ARHGAP45, CNNM4, APOBEC3G, PRSS23, SERPINA3, AHCTF1, RAG1, MAPK6, ABCA8, SLC7A1, HLA-DOB, DPYS, CDKN2B, GSN, LAS1L, LAT2, USP46, LAMTOR2, RRM2, FOLR2, PID1, RYBP, NR4A2, SPP1, COQ4, HBEGF, TIA1, S1PR1, MT1G, PRKACB, HP, PLG, BCAS2, PNOC, MT2A, GPR65, PTPRC, H2BC3, P4HB, ADCY7, NOX5, RPS6KB1, PELI2, JADE1, PLIN2, CKAP2, PAGR1, KLHL36, BUB1, MTSS1, RASSF2, SSR1, RITA1, TBXAS1, ECE1, RMI1, NCBP1, REX1BD, COL3A1, PTPRCAP, JAG1, RPE65, ADAMTS9, CEP43, LY86, SOD2, MCOLN3, ARID5B, P3H4, SRGAP2, SHTN1, CCL4, PRND, FOXO3B, SULF1, BTG2, ANO1, IL1R2, NOLC1, AP4M1, S100A8, ITM2C, CFAP20, ST8SIA4, KIF11, MSL3, ZFPM2, ARHGAP4, GEM, NID2, GNAI2, UTP3, SDC4, DUSP4, SH3GL1, PCYOX1L, CXCR2, JUNB, SLC5A6, IKZF5, LDLRAD4, CSN1S1, TWIST1, RPGR, TXNIP, SCRG1, RPUSD2, SLC5A3, KCNAB1, PNPLA6, WDR41, CMTM6, HSPBP1, LRRC15, LRRC17, MTHFD2, GLRB, OLFM1, LY96, GLUL, KLHL3, CDK5, WBP4, COMMD9, ADAMTS5, SELENOW, BSCL2, SLC16A4, BCL7C, PTGS1, PPT1, SH2B3, RRS1, SKAP2, POGZ, YKT6, LILRB5, PDE4B, SRPX2, ARRB2, PCNA, TNFSF9, DNAJA1, S100P, SELENOT, TEP1, FOSL2, FOXC2, FMO1, MRPS11, RGS16, SAT1, MYOM2, GATB, MT1M, CIDEC, LIF, GRM2, HSD17B3, ARHGEF40, EDN1, C2, TSKU, OSBPL8, MARCO, DDIT3, ACO2, ANGPTL4, ASPN, FAM171A1, SPOCK2, TDO2, CLIP1, CLDN5, SLC25A37, CD180, PDE7B, FOXD2, EZH2, RPS6KA1, LGALS9, H2AC18, CD6, PDXK, CYFIP1, SHH, ZNF174, PDE8B, SESN1, NFATC1, DXO, REV3L, SMAD7, DAB2, AP1S2, NPL, OPRL1, ST8SIA1, ADCY2, RACGAP1, TRIM14, IL1R1, SGCE, LCP2, WAS, ZNF200, RGS3, MYH11, CHRDL1, STX7, UAP1, SSRP1, SPIDR, FHOD3, LRIT1, ATP6V0B, CCNB2, LYZ, TRIM22, TADA3, ARID3B, SUN2, RIPK4, TIMCC, ELL2, CD27, MYT1L, BST1, GFRA2, IL18, DIMT1, ASF1A, HLA-DRB1, PTGDS, ACAP1, ANKH, HOMER2, KLRC1, ITPR3, PPFIA2, RPS4Y1, SIK1, TNFSF13, FDXR, SNAI1, SEMA3G, DUOX2, DCLRE1A, ANKRD1, CNN3, SASH1, SERF1A, RNASE4, LEP, NAIP, DPT, ATP1A2, MELK, VEGFA, C1QB, SF1, ACACB, CEP55, NAV2, MUC1, MATK, DYNLL1, SPON1, PIGV, HLA-DRB5, FCGR2C, STARD7, GADD45B, CACNA2D1, HGF, RAB17, TM4SF1, ACKR3, ING4, HSP90AB1, KDM3A, GMEB1, GALNT6, CEBPZ, H3-3B, CSTA, SVEP1, NDUFS3, PLA2G4C, NOC2L, GPR137B, SERPINH1, KLHL4, LAMA3, TEFM, TNC, AGMAT, NYNRIN, ZMYM2, HSPA5, CSF2RB, UCHL3, CFP, LYL1, NOVA1, KIF5C, DUSP1, HIRIP3, BRD2, PVALB, MYO1F, CDKN1A, CHKA, EPB41L3, TGFBR2, ABCA2, TRIM36, HNRNPH2, DEPP1, HPS5, CASP6, GBE1, CCNL1, MAP3K1, LTC4S, RNF170, SNAP23, DUSP10, MFSD1, PLA2G7, PLEKHB2, DIO1, GJA4, SHCBP1, RCBTB2, BDKRB2, KCNJ5, SRRM2, LDB3, MRC2, VCAN, RSAD2, NOP14, PAK5, PIGN, EIF1AY, H1-0, SELPLG, HACD1, CAPZB, TNS3, ALDH6A1, CFI, BNIP3, HPGDS, AQP9, ARMCX2, CASS4, CREB3L1, ROBO1, ACOT11, RFX5, AKAP1, HELLS, PIEZO2, MAOA, NDC80, KCNJ15, CD244, GAMT, ATG7, TMEM254, CXCL3, CPVL, PDE4D, MGAT4C, FOXO4, YME1L1, FGFR4, CMKLR2, CD33, ZNF230, KLF10, ERI2, MT1HL1, ZKSCAN7, BMP5, MCAM, SYNE2, ZFHX3, HLA-DRA, CXCL10, LCK, CEP135, MNDA, ATXN1, CADM1, MXI1, ACP5, C6, CCL25, GALNT7, MRPL19, FKBP14, LGALS1, TM9SF2, WASL, SLC38A6, FZD2, PLBD1, CA2, MYO6, P3H2, QDPR, RPL10, SEPTIN8, SAMSN1, MSX2, GNPDA1, STC2, SNCAIP, FCGR2B, ENC1, TRIM34, FAR2, DMXL2, GABRA4, FADS1, MOB1A, CD48, HCK, PDE2A, BET1, FOXO3, DHRS9, FYB1, HSP90AA1, PRMT7, STAT1, DDO, GNS, TAF1C, CD74, LILRB1, THBS1, ZNF106, TBC1D15, SMAD3, SERPINE1, TEX13A, LXN, ANKMY2, PLA2G15, ASS1, COMT, AKR1B1, NCF1, GRK2, ZNF184, RNFT2, MX2, BTN3A1, WWC1, TIGAR, MT1X, CDH11, RAB38, KLRC3, KIAA0930, ARHGAP8, CTSH, LMO3, CX3CR1, SCN9A, TNIP3, THSD4, BTG4, SNX17, VGLL4, IFI44L, RNASET2, CFD, PLAC8, SLC16A7, CYTH4, MAST3, AGPAT4, ALOX5, TEAD1, CCDC69, IDUA, GRN, VAX2, RHOBTB1, RAC2, SMARCAL1, EFNB2, HMGN1, KDM5D, SLFN12, ASTE1, SEMA3B, SNX24, IGLL1, ASIC3, KANSL1L, PPP1R26, SPARC, DDX54, RGS19, ZFP36L1, HAS1, ANGPTL7, GDE1, RSRC2, CCDC102B, CUTC, COQ2, DUSP5, NPFF, RAB15, CAMSAP1, VEGFD, GTSE1, GPR171, SLC44A4, BMP2K, EREG, CHN2, JAK2, PSMB8, CRYBG1, MXRA5, NCOA4, TRPM4, CBR3, SPAST, IL11RA, DDX21, RHOBTB3, NLGN1, CRISPLD2, GLT8D2, ERO1B, IGFBP6, AVEN, CD8A, CSK, MAGED1, CD2, MYDGF, AK4, CETN2, ITGA5, EPB41L2, HNRNPA1, BHMT2, CEBPA, TCIM, LRCH1, SRD5A1, TK1, MFAP5, TRA2A, APOLD1, ITGAM, SLC2A3, EMP1, FGF9, TYROBP, LGR4, SLC24A3, HSPB8, CD58, KIF15, RRN3, RASGRP3, MC3R, ARHGAP6, EGLN3, CGA, BIN2, MPP1, LASP1, DNAJC10, AOAH, CEBPD, LAMB1, NPDC1, ZNF395, PHGDH, REN, APOL1, TMX4, LBR, ZHX2, HEG1, TMED2, IRAK3, GRM1, KLRD1, SIGLEC15, CYP2C19, BGN, STBD1, LAMP3, CYP4B1, VOPP1, ME1, PWWP3A, RAI2, TMEM8B, EMP3, IRF8, ZNF132, CCL19, SMCO4, CD82, GCNT1, ECT2, NRP1, CXADR, TFEB, RAB31, RYR2, CYTIP, JUN, CD177, STYXL1, ANKRD11, PTTG1, IFIT1, BCOR, P2RX5, TPP1, SPATA6, STC1, MYC, HEATR3, DUSP8, LIPC, TRIM74, WT1, GIMAP4, SAA4, TSC22D3, PPP1CA, SPSB1, SIPA1, ZNF529, SUN1, UBE2L6, SCD, RAPGEF3, REST, NDUFB2, B4GALT5, TSPYL2, ADH1B, TGFBR3, DCK, LGALS3BP, ZFP30, FANCF, SLC38A4, KLF9, TLR3, ARSA, PDGFC, OLFML2B, TMEM176B, ATP6V0E2, ZMAT5, MARF1, ZNF652, BPHL, GASK1B, HES1, P2RY10, PASK, THBD, MYCBP, INSIG1, PHLPP1, FUCA1, ZNF107, HTR2B, TRAF3IP2, RAD51AP1, PTX3, NDUFA3, ZNF219, IVNS1ABP, MAPRE3, CBS, TAF15, CLK1, CXCL6, GZMA, UBD, PIK3CG, SPDL1, SRSF5, SPATA6L, AIF1, RND1, GNLY, KCNN4, PER1, RAB11FIP4, GIT2, SEMA4C, HSPB2, CACNA2D3, ADNP2, CNR1, CALML4, GALNT1, GPHN, MINAR1, NEMP1, FCMR, TMEM187, SLC9D1, CST7, MCM2, DCTPP1, SCCPDH, CDA, RND3, GCDH, MYOF, ZFP36L2, CELSR1, S100A11, PLPP3, ATOSB, BLNK, NABP1, DDIT4, HLA-DMB, SULT1A1, ZNF623, CD79A, TP53I3, FBP1, MAP4K1, RCN3, IGK, SCML1, SERPINA5, KDM6B, UCK2, ATP13A2, FOXO1, NCR3, IL15, EBF2, SRY, MAGEA3, TCEAL2, TST, STAM2, SERPINB10, KMO, ARID5A, RGPD5, WDR77, GIMAP6, ECM2, PLA2G2D, FAM53B, ENAH, CSRP2, FAM110B, RSPH6A, TPM2, DUS4L, EIF1B, AKR1D1, NXPE3, MYL9, TRIM9, USP9Y, FNDC3A, CCDC59, SORL1, ITGB2, DAPK3, KLHL26, GRPEL1, DENND1B, FER, SLC18A2, SH3BP5, ADAP2, OTULINL, SNCB, TSPAN8, CP, COL13A1, PHYHIP, FLRT2, CALCRL, ESYT1, MAST1, CLN6, TOB2, LPXN, SMTN, CD55, SNX6, GMNN, DDX24, ARRB1, STK24, ICAM1, MTM1, BASP1, MRPL35, MLXIPL, FN3K, APOBEC3A, GZMK, VEGFC, LGI2, STAC, CLEC4A, IFI27, MTUS2, NTAN1, RETREG1, SNAI2, TNFSF10, APLNR, TNFRSF10B, HIC2, NPRL2, TLR1, SLC3A2, TBX3, HSPB7, DAAM2, GLB1, OLFML1, CD52, NR4A1, GAS2L1, ST6GAL1, SLAMF7, H1-2, SLC35G2, SH3BGRL3, CCNH, PRG2, RAB23, TPX2, ESF1, CCPG1, DSN1, KCNK1, CCR2, PAPSS1, SFXN3, NAMPT, H3C1, KLHL29, PGAP6, RLIG1, MMP13, PSTPIP1, MAPK8, WRN, ENPP4, ISG15, FFAR2, ENO2, CD83, HLA-DMA, MRM2, LOXL1, SOCS6, PCSK7, AIM2, TICAM1, PDE6D, ADRA2A, OSGEPL1, RBPMS, PRPF3, CFAP69, VAV2, PNMT, ZNF528, DPYSL4, ACYP1, RIGI, CIITA, ADIPOQ, ID4, TCF7L2, ZNF688, TMEM97, PTPN7, ZNF185, ACADL, SPRY2, NFIL3, OGFRL1, BLZF1, MAPRE2, PFAS, CITED2, PILRA, SAGE1, C1QTNF1, RBM39, PLIN1, MACROH2A2, STXBP2, NPIPB3, HS3ST3A1, ITK, MED13L, BANK1, DIAPH2, CLCN3, ZEB1, RBM7, MCM5, DCAF4, ATF4, HSPA6, CHIT1, SREBF1, AP5Z1, MFAP2, ZBED8, RTN1, TAPBPL, PTP4A1, TTC3, GINS1, AZI2, HSPA9, KLHL24, GLIPR1, PRMT5, SPART, RBM47, TLR8, WNT3, PHLDA1, TMEM106C, ZNF221, RHD, LMAN1, CSF1R, ATOX1, NSD2, BTG3, FAM107A, OVGP1, DNALI1, SLC29A3, MEF2C, SOCS3, ID2, SGMS1, RORA, ITGAX, ADCK2, MOXD1, LRCH4, FADS3, CLTC, HIF3A, SYBU, COL14A1, ELF1, FOXM1, EVI2B, NR4A3, ZNF134, KCNA5, PERP, AKR7A2, LILRB2, BMAL1, CXCL9, TNS2, LY6E, MT1H, CLEC5A, C7orf25, RAMP2, PLCB4, TBL1XR1, TAF1D, OLR1, PLXNC1, MLEC, DOK3, CLEC10A, CXCL12, STXBP1, CD3E, SRSF7, PPARG, PLK2, NOD2, SLC1A5, FNBP1L, FBL, APOB, PPP4R4, OSR2, DCAF1, CRYGB, SLC7A7, CHST7, EGR3, PHC2, FOS, PTPRJ, CXCL2, ITIH1, RLF, ZMAT3, NKG7, CTSK, P2RX7, INPP5A, FSCN1, DSPP, CSTB, SYTL2, EFNA1, ENTPD1, FOSL1, IL6, ARHGAP15, MAGED4B, CUBN, CCDC170, PNPLA2, CCR1, SDC3, RERGL, PUS7, FGGY, ZNF280D, ZFAND6, SLCO4A1, CAMK2N1, CNOT8, DCSTAMP, EEIG1, SLC7A5, CDK1, ACTA2, TRAT1, FPGT, NUDT1, IFI6, IL27RA, ADGRG1, NAP1L3, KCNA1, SFRP1, ASIP, EPHB3, C1GALT1C1, CD19, NUP42, SARS2, LAX1, CSF2RA, NCF2, ADGRA3, CD37, LTA4H, CCR7, FANCE, KNTC1, CORO2B, YTHDC1, S100PBP, PTPRG, HILPDA, KLHL21, LMO4, GNAT3, TACC3, SCUBE2, CHRM3, ATP6V0D1, SLC15A3, CHD1, MAN2B1, DAZL, THEMIS2, TOP2A, PVRIG, NOS3, TAGLN, TAGLN2, DALRD3, EFNA4, TRMT1L, NELL1, FZD1, DUSP2, GRAMD1C, PCOLCE, MYH4, DOCK10, SLAMF8, PCDH12, TRIB1, GEMIN6, FASN, BCL7A, ACKR1, EDEM3, SQLE, MYOC, RABGAP1L, MS4A1, KCNQ1, TAF1A, NR1D1, KDM7A, FKBP11, OXT, SYNGR2, ALDH3A2, PRR5L, PROX1, MX1, COTL1, RHOQ, PPP1R16B, AURKA, RUNX3, ANTXR1, IFRD1, SEMA4D, ETS2, PDZRN3, GPR4, GNE, HDAC9, ROPN1B, CLCN7, ZBTB14, KCNE4, PLEKHA2, DPYSL3, MMRN2, NEUROG3, SLC6A8, TDP1, FBLN1, SLF2, SGCD, PLK3, HS3ST2, FCGR3B, CPT2, DHCR7, YES1, MARK1, KLF4, AK1, PPP4R3B, MOCS1, SOX13, RBMS3, TM6SF1, BCLAF1, USP53, APOBEC3C, ZCCHC8, SLCO2B1, TARS1, CASP1, XPNPEP2, APC2, CORO1A

Column: 13062_2025_629_MOESM1_ESM.xlsx-Supplement_Table_S2-Gene
Genes (550): CORO1A, PARP12, RPL4, DOK2, CDC73, LST1, WAS, MTMR2, LMF2, BHLHE40, CCNL1, LILRB4, KAZALD1, CDC42EP1, JCHAIN, SBNO2, RSRC2, FOXO1, MYO1F, IER5, ADGRA3, PMAIP1, PTPRG, CASP1, LCK, CSK, ZFAND5, FOSB, GRB10, MAP7D1, ADM, TOB2, GZMA, HLA-DMA, CEBPD, NECTIN2, ARID5A, BUD23, BZW1, PSMF1, EVA1B, LBHD1, IL6, RPS11, EPS8, RELB, ZNF395, PSMD2, SDF2, RLIG1, IL27RA, ALOX5, GNB2, MRFAP1L1, RYBP, SREK1, CLDN5, DGUOK, RFX5, CD86, STC1, CCNI, BCL6, IFI30, PTOV1, UBE3C, GPX3, HSPD1, LEPROTL1, COPZ2, PRRC2A, CRYBG1, PCID2, ACP2, MRC2, WASF3, SF1, CD27, OSBPL9, MAN1A1, RPL3, CD93, SAMSN1, SCRG1, UBA52, RPLP0, TPMT, RPSA, MRPL57, CABIN1, PGLS, SLC43A3, CD2, MAFF, NBEAL1, SH2B2, ANG, TRIP10, HLA-DPA1, TCF7L2, MSL3, CTSB, NDRG1, IL11RA, FPGS, GDF15, MMRN2, NAP1L3, BEX3, NUCB1, ADA2, WDR19, CHMP2A, PTGS1, SEL1L3, LCP2, ATOX1, ARHGAP25, ARL4A, PLD2, CCN1, OSBPL3, EAF2, SLC16A7, MAP1LC3B, KRT18, EGR1, CD14, LPXN, BAG3, NDUFS3, TRIL, RHOQ, CMTM6, CDO1, SCARA3, TMOD1, TREM2, PDE1A, TSN, PSMA7, CEBPZ, SZT2, DYNLT3, PLEK, ADH5, CENPX, PNRC1, CX3CL1, POP4, POU2AF1, ARHGDIA, MYC, GRAMD2B, ARPC1B, RNASE4, UGCG, RALGDS, SPTLC1, ATF3, RUNX3, HCK, CRISPLD2, SLC25A11, ITGBL1, LILRB3, POPDC2, SLC19A2, RRAGC, FKBP11, MED15, NDUFA2, MID1IP1, CASP8, LILRB2, CFI, ARHGEF11, NFKBIA, PMP22, RNF34, SLC7A5, TOM1L1, DUSP5, SLC2A1, ZC3H15, IER3, JADE1, MAP3K8, C14orf132, WEE1, GALNT10, GAS6, FCGR3B, RPS23, SASH1, MAX, CTSH, TMEM14B, FADD, DOCK10, CLPTM1, ARID4B, SV2B, UBAP1, NXT1, FAM32A, PTEN, ARHGEF18, GLT8D2, SEMA4D, PREPL, TIPARP, GZMB, JUND, FAM107A, SDC1, ANKMY2, IRS2, PRUNE2, RPS3, VOPP1, GMNN, ARHGAP6, BAX, KLF9, FOXO3, LAP3, RND3, IGLL5, NDUFB6, ASF1A, FCGR1A, STK10, SLC35G2, GLRX5, RPL23A, AKAP8, PNOC, ALDH6A1, ADAMTS1, PSMB9, MKNK2, NR4A2, PRKCB, HSP90AA1, ICAM3, NET1, HPGDS, AGRN, PROS1, TAGLN, TEAD4, SOCS3, FEM1C, BRD2, ABLIM1, SPRY2, ZFP36, BLNK, TNS3, COX4I1, RPS15, NAGA, LAMA2, RPS21, LILRB1, AKT1, SMAD7, PSMD4, MYL6, PPP1R15A, PLPP3, AIF1, PA2G4, PALM2AKAP2, HSD11B1, SDC3, DDX21, KAT6A, TGFBR3, APOD, BCL3, H2AZ1, SLC2A14, ENOPH1, ARHGDIB, CEBPB, BCL2L13, RPS2, E2F4, CHD1, ECM1, PLOD3, CRLF3, ARB2A, BTG1, PLEKHB2, UBA7, ABCD1, TAF7, PSMC3, RHOG, RAC2, SMTN, PID1, TMED2, NDUFB8, SEMA3A, NCBP2, ADAMTSL3, RRM2, ANGPTL4, IL18, MIIP, TLN2, SLAMF8, RPL12, PTGDS, NAP1L1, UCP2, TSKU, ENO2, PTGIR, PANX1, CXCL2, RNF40, TRIM22, CORO1B, PPME1, RPS6KA4, BTN3A3, BTG2, TRIM28, CD79A, CCNC, CCDC59, SF3B4, PYCARD, SREBF2, RETREG1, TAPBP, TMEM100, ITGAL, PDK4, VEGFA, PILRA, EIF1B, NECAP2, ATG3, NAGK, GLB1, RASSF2, TM4SF1, SPEN, SRSF4, YTHDC1, BRD4, RGPD5, LRRC32, OSBPL8, ETFA, PNP, AGTR1, RBM39, RGS19, CD47, CD8A, ARPC2, BTN2A2, FBXO21, NCF1, IL10RA, TFPI, VWA1, ATP6V0E2, BTG3, PSMB3, UBE2L6, RIPOR1, MREG, TBC1D10B, NDUFS6, MAPRE2, OAZ1, MAP1S, THEMIS2, KLF4, ANOS1, SLC5A3, CDC42EP4, INHBB, IFRD1, CCR1, SNRNP40, DHRS9, ATP5IF1, SLC2A3, FTL, SLCO4A1, RHOH, ARAP2, KDM3A, PPP2R2A, ICAM1, TRPV2, LCP1, EGLN3, ZC3H12A, RPS16, B4GALT5, GAL3ST4, JUNB, THBS4, RPL24, PSMB1, TPI1, NDUFA6, BATF3, STK24, UTP18, LAPTM4A, ASS1, RESF1, RPL34, CCR2, HLTF, PSMB8, MX2, TPD52, MAOA, MTHFD1, CDKN1A, CHPF, ACKR1, PIK3CD, TNIP2, POLR2F, RPS6KA1, GTF2A2, HSP90B1, GLRX2, AIM2, RHOC, ZNHIT1, PTPN6, TIMP4, HLA-DMB, LY86, CIC, SERTAD2, TMEM50B, DAB2, FAM89B, SCML1, HLA-DRA, CD247, ANTKMT, RPL41, AKR1A1, TRIB1, HMGB2, RPN1, SELENOT, TNFSF10, ARID5B, PTTG1, NOVA1, EPB41L2, CX3CR1, PLIN2, CHST7, DMXL2, MAPRE1, SAP30L, RPS18, LY96, FADS3, CDC34, MYD88, IL1R1, RBPMS, CD3D, PFKFB3, SCML2, FAXDC2, FOSL2, ATP5F1D, BBLN, GSAP, PRNP, ZBTB16, CD37, NCKAP1L, ADAMTS5, COX6A1, TAF10, SLC7A8, SPOCK2, ITPKC, DNAJB1, NFIL3, AGPAT1, RAB1A, TLR3, SLC22A14, RELA, PTPRC, CCL18, PLCG2, RLF, GNL3, GABARAPL1, PSMB4, SLC25A38, SMIM10L1, ZHX2, SPHK1, SLC3A2, ARHGEF1, FXYD5, SYNPO, ZFP36L1, PPP1R7, GNPTAB, RPL13A, SOX17, ALDOC, ZYX, HMGXB4, KLF11, SYK, MPC1, CCR5, RPL8, SELPLG, MICB, ALDH7A1, CCNB1IP1, RASIP1, SRSF7, BCAM, NOP53, WDR70, SORBS1, DNAJC11, KLF2, VAV1, SDHC, TMEM135, SRP14
